Paper: PMC5670244 (part 8 of 24)
Source: Rummagene, which extracts columns of genes from supplementary tables. Genes are given as human symbols even where the study used another organism, and not in the table's order.

Column: 41598_2017_15221_MOESM6_ESM.xlsx-GlattOut-Unnamed_59
Caption: The constructed network contained 21**5**  Supplementary Table 5
Genes (1261): IPMK SLC9A6 NATD1 RHOG BNIP3L MAK NEK7 DDX47 ULK1 RBM12B CSF2RB DGKG SYNPO RBBP7 CCDC127 UNC13D LONRF1 NOL7 RALGAPA1 TLR4 RFK PGLYRP1 UBA1 COQ4 SLPI GRB2 TFRC RFX7 RNF126 NCOA5 SNRNP70 SCAP PTBP1 MED10 GATA3 PRKCZ RANBP6 RPL18A TBKBP1 ZNF664 SPAG5 MTRR CPEB2 SLC36A1 IFNGR2 NOP58 PPM1F EGLN1 CLIC1 PTEN TIMM17B RELA LPXN DMAP1 CWC27 LARP1 TRAM2 PTPN9 CANT1 RNF130 S1PR1 CXCR4 PIP4K2A PINX1 CRLF3 RPP21 PTPN4 MIDN LRCH3 WDR89 PIK3C2A HNRNPH2 PPP4R2 PDCD10 SQOR SMARCD3 TTC38 MED18 PNPLA1 KBTBD7 NUCLEOLIN TOR1A SNX2 PIGB CEACAM3 FPR1 HDHD2 CPEB4 MAP2K1 EXOC8 PGGT1B SLC25A44 CEACAM4 LETM1 CDKAL1 YPEL3 EIF4A2 SLC22A4 NRBP1 RAB24 ID3 MBD2 MTMR4 ZNF551 PLA2G4A WAS SIDT2 RPS12 RPL26 TNFRSF25 SECTM1 PRMT2IP ATP6V0D1 RP2 ERF TBL2 ZGRF1 STAT3 PAM TMEM64 SSR1 RINT1 OPTN ISCA1 CCDC14 TSC22D4 IARS1 TNFRSF1B NEURL4 ELOA TOR1AIP1 SBDS NFIL3 INTS6L UFC1 TBC1D1 MAPK1 RBM47 TMEM71 ZUP1 DHX35 FLI1 ZFYVE27 RIMKLB ZDHHC18 NIN EXOSC8 MSH2 USP11 YDJC SP1 CD81 CD46 MPZL3 SLC9D1 NCF4 TUBA1A SLC25A6 COG2 SACS UGP2 RAB7A RNF220 TCEAL8 TFDP2 FXN LRP10 MPG C5AR1 HIRIP3 MYO1F CHM TULP4 RGS19 BOD1 QTRT1 RNF24 RPL39 MYO9A SNRPN DCTN5 TBC1D10A ZC3H11A IPO5 RPL18 LAMP2 MRPS21 SEMA4F USHBP1 WDFY3 CBX5 TBX21 LIMK2 CDK5R1 TRADD NUP210 RIOK3 HELQ GBE1 GM2A BID ZNF142 TMED2 NAIF1 PLEKHM2 NOLC1 RNF19B RPS10 MAP3K9 WDR3 PPM1B FMNL1 LRRC4 PEBP1 PPP4R1 DENND11 IFT74 TPRG1L PYGL SETD1B RAB27A MTR PELI1 SKAP1 RIT1 ZC3H18 P2RY13 KIAA1191 RPL7A IKZF4 DDX18 TRUB1 TCAF1 NOL11 THYN1 RUVBL1 NAP1L4 FAM91A1 PDLIM7 LASP1 WDTC1 NSMCE3 TRMT2B SPPL3 PSEN1 MTREX WEE1 MAP3K20 SLC6A6 RRN3 FASTKD3 NCOA1 KLF6 UBE2W USP20 RBMX NOC3L TOM1 GRAMD1A PRSS33 NCF2 HECW2 BRIX1 RUNX3 RPL5 PTTG1 NCOA7 LBR KIF13A NCOA6 PRKACB WIPF2 HACD4 RIC3 TTLL12 KIF20B CLEC2D RCN3 DENND3 CCNDBP1 TSPYL5 LRRCC1 MECR ZNF831 ZNF148 SPIN3 CYP2U1 WIPI2 ZNF337 USP9Y IQSEC1 MIOS RPL24 GPR160 H3-3B STRBP RPL35 SOS2 MDC1 C6orf47 XKR9 RNF25 TSEN2 WBP4 SCNM1 TLR9 FGD3 RER1 RAB37 NIBAN1 LRCH1 ICAM1 DDX59 SLC12A6 COL7A1 NAA16 SCRN1 WDR7 RBSN CHD6 FASTKD2 UTP25 MBNL3 RCOR1 AIRIM NF1 GDI1 MMGT1 BLTP3B RABGEF1 VASP RPS3 MRTO4 NLRP6 SNRPC PARN RPL7 KRI1 GCFC2 GORAB SLAMF7 NDEL1 ZNF324 TALDO1 QRSL1 ZNF431 C2orf68 POGLUT3 EIF3J CASC3 KPNB1 LMAN2 TGFBR3 SLC37A3 ZCCHC9 PLA2G12A USP36 LILRB4 CDC23 YIPF3 PRKAR2A ZER1 PBX2 WIZ DROSHA SCAF11 TNNI2 FDX2 SESN2 NCF1 TBC1D10C MTA1 PSMG2 ZNF638 CSF3R SLAMF6 HNRNPAB PLOD3 MCCC1 G3BP1 POLM ZNF571 TUT7 EFHD2 TBC1D2 MANEAL LYRM7 IFITM2 USP28 NUFIP1 UHRF2 TMEM120A RAD50 PHF20L1 PHF12 VAPB TMED8 CDK11B IRGQ RRM2B SMNDC1 OS9 S100A9 TBC1D32 RPL19 RAC1 RHBDD3 FOXO3B MAU2 BTN2A1 LMTK2 ZNF138 EXTL3 RAB5IF ZAP70 MGAM CARD8 FAHD2A SLC71A1 AREL1 MRPL48 TFAP4 DIP2B RALBP1 CCPG1 ENTPD1 KLHL21 SIGIRR LSG1 NKG7 SDF2 GK ARMC1 PINK1 PAIP2 SMG6 DGCR2 DNAJC15 RPL7L1 CTBS MRPL35 ZNF485 PPP1CA TFIP11 LNX2 N4BP2 SPI1 KIDINS220 TPCN2 C9orf78 TMED4 UBE2N PMPCA LIN7A PURA RASSF3 DNAJC11 RPL34 CD96 TSLIG1 CAB39 SELENOT MOSPD2 SLC4A7 LCN10 OGA C18orf54 TBC1D10B ROPN1L DDHD2 CYP2D7 TMEM167A RPN2 UBE2K RPS21 CEP57 GTF3C3 SLC15A3 TAOK2 PTP4A3 STX3 CAP1 TMEM234 PIK3C2B CYP4V2 CMTM6 SRGN ZNF322 ZDHHC9 CXCR3 PIK3R6 RRP7A ELP4 SLC66A2 GCA CFLAR ZNF22 RAP1A SNX13 SIRPA CYRIB CXCR1 POLH LCMT2 ZBTB47 NUMB ITGB2 RAP1GAP2 MCM3 SLC38A1 MAML1 IRF2 USP4 ZBTB4 PCNX2 ZFYVE16 NOD1 STARD5 OSBPL11 PLPP5 RXYLT1 POLR1C SVIP SLC41A3 MMP14 SRPK1 HSPA6 CERT1 RALB TAX1BP1 SMYD4 CYB5A WDR27 MRPS16 SHOC2 IFFO2 FUBP1 SLC30A4 HCLS1 PYHIN1 MRPS18B RRP15 GNB4 COQ10A LPGAT1 YPEL5 SIGLEC8 MAF MTFMT CYP20A1 TOP2B UFM1 HIRA DHTKD1 RPS27A PSMG3 NTHL1 TRIB2 RFC1 NBEA EHMT2 TLR1 XPNPEP1 MKLN1 ZSWIM6 EP300 ZNF682 COX11 PSAP CYREN FKBP2 ITPRID2 RBMS1 NUCKS1 IKZF3 SP3 NHLRC3 TFE3 COTL1 RPL12 SPG21 RAB3D UNC119 SF3B6 SLC2A4RG COP1 CELF2 LTBP2 NUP58 TUBGCP5 PPP1R15A USP9X STAG1 ZNF621 ZNF568 PSMB2 FBRS SPAG7 PLXDC1 TSLIG3B S1PR4 DOCK9 NOB1 GPSM3 VCAN NECAB2 KIAA1586 ZNF429 TIGD7 KIAA0825 STX18 IMPDH1 SRM MRPL1 PRMT9 TPD52L2 PTPN23 USP32 RASGRP4 COPS4 RBM23 UBE2B BAZ1A HOXB3 STK25 PTCD3 ZNF117 ZDHHC4 SNRPD2 OSBPL2 CRTC2 TBC1D8B DCTD TRIM23 MPHOSPH9 TRAT1 PPP1R35 LRTOMT RAB2A LEO1 DDX27 SETD1A TMF1 NT5C2 CTDSP2 SLC25A36 TRAF1 INKA2 ZNF263 DTX2 RASSF2 UBXN2B GOLGA8B ZFP90 RPL13 RXRA PARVG NRCAM PTBP3 WAC LANCL1 RASA3 NFIC ELF2 PPP1R3B KIAA0232 MVP CEP85L POLR1E NSF ZBTB7B TAPBP RABL2B GLOD4 SYNCRIP UBE3A MRPL30 MBOAT7 NAT1 SIRT7 KIF1C CAMKK2 ZNFX1 ENOX2 MED25 PGM2 DOK3 RPS6KA1 RPL3 SYTL2 PIGW ZNF512 IKZF2 PILRA NIT2 TSPAN13 TRERF1 PFKFB4 WDR75 TBCB TTC3 DYNC2H1 PRKCD SYNJ1 NLK TMSB10 PPP1CB SET NUDT21 CTBP2 SNX10 FTSJ3 PGK1 TMEM38B TLE3 STXBP2 PSME3 GNAI2 SNX3 MKRN1 DOK1 SUMO1 ZNF654 PIP4P2 KIF27 RBM5 CDC42SE1 IER3IP1 RAD18 NKAP WASHC4 ZNF622 RIOK2 NSUN5 BTRC PARP1 CHPF2 MTMR3 CARD19 RAD51C OGFR HDAC1 TET3 RPL32 IL5RA COPS9 PPID CAMK2G LGALSL DZIP3 MSN NFAM1 UTP20 MUL1 PTPRJ STK40 MRPL58 NUAK2 TLN1 CDK19 ZNF382 TP53I11 ZNF420 SLC2A3 GRAMD1C POC5 CLASP2 PARP15 CYB5B TBC1D23 XRCC5 LATS2 TMCC3 KBTBD2 RPS3A RALY MED13L HMG20A CRK DNAJC2 ZNF24 PLXNC1 ZNF529 RHOQ KDM6B RPL36A RGL2 NFATC3 SEC62 RPLP1 ELP3 SEMA4B TKT RNH1 PRKACA GLIPR2 KCNE1 SSBP1 ENO3 FGL2 CAND1 FMNL3 PITPNM1 PPM1M SDAD1 UBE4B DPH6 RPL31 UCK1 STXBP3 PCBP2 PNO1 WDR59 KIF5B SLC12A9 GINS4 USP19 OSM NAA20 NDRG3 USE1 ADGRE3 NOP2 CCDC51 SLU7 DFFB EXOSC2 TSEN34 UBAP1 TRIM4 FPGS DVL3 TNFAIP2 ZBTB25 P2RY14 ZNF331 GFM1 RB1CC1 FNIP1 ZMAT3 GTPBP3 MBLAC2 LAMP1 MAST3 TCEA1 RAP2C RAB5A TBC1D22B TBC1D12 SUPT4H1 IL17RA IMPACT DYRK2 SOCS4 FCAR RABEP2 ULK3 USP37 NOSIP DYSF EPHB1 METTL5 SUMO3 RPS19 KIF22 METTL6 MNDA NOP14 TBL1X SIGLEC9 F5 PIK3AP1 GSTP1 ZNF267 SCFD2 GALC RLF TMEM201 NBEAL2 SIDT1 FES R3HDM4 MBD4 ZNF213 PHC2 ITCH IVD ZNF516 TOPORS TUBB CCNK PATZ1 ZC3H12B SH3BP2 PHF21A NMD3 PEA15 FCGRT MYBL1 PEDS1 PRKAR1A RPSA ABRAXAS1 FCHO2 RAD54L2 FBXO4 STAT6 SCAF1 VPS13A CWC25 ZBTB42 OTUD4 ZNF416 SNAP23 MFGE8 RAD23B NDUFAF3 SLC25A38 JMJD4 ZNF597 MYEF2 ZNF875 MIER2 ZDHHC7 UBFD1 PXN RAF1 CCDC91 DNTTIP1 TDRD3 VRK3 MDH1 REV1 CYB5R4 GPN1 DDX54 PPBP DCAF1 PROK2 TMUB1 PSMC2 MARK2 PLAAT4 UBXN4 ACKR3 RADX ZNF518B MTMR10 CHMP3 PCCB MRPL43 TMED5 SH3BGRL2 GPD1L UBR2 KMT5A TOMM20 THAP6 SLC43A2 CDK6 MACROH2A1 RNPEPL1 JAK1 RNF123 COX16 GABPB2 HLX PIK3R5 RANBP3 HPRT1 RRAGD SPAG9 OXCT1 RCL1 SLC27A3 RPLP0 H2BC18 PHLPP2 DDX21 GHITM PRR13 UGGT1 MOB1A GTF2H3 REEP4 SAMD4B TNRC18 TRIM32 NUP98 POLR3E TSC2 STX11 STAG2 SVIL WDCP CORO1C SEC24D SH3BGRL MTCH1 MAP2K7 TNFRSF4 PRMT1 SRSF8 XPOT INTS6 KIAA0319L GRINA LRRK2 CSTF2 TM9SF1 MPP1 UBTD1 MXD1 IFT20 ZC3H14 RPL23 RAB5B RCOR3 ZDHHC16 RAB5C NDUFB10 ZMYND11 TDG RHOA ZBTB41 UPF1 PAN3 TMEM127 TOMM22 WDR26 MLXIP PARP3 IFT52 TRPM2 RGS18 TP53I13 ZNF14 TERF1 B9D2 NRBF2 SYMPK RMND1 PACS1 ICMT TRIM24 ZNF746 ZNF260 GNB2 ZDHHC17 TRAF3IP3 DIS3 LYSMD3 PNP KLHL36 FAM20B RPL23A MAP2K4 PRPF38A IL1R1 ZNF624 PRPF39 ENOPH1 TSG101 NF2 GTF2H4 EXT2 RPL15 SEPSECS FUT7 IFRD1 EIF2AK3 LUZP1 YES1 ITPRIP PPA1 DNAJC24 FCHO1 FRAT2 LTN1 OSER1 PLEKHM1 SPINT1 PHKA2 IL10RB CAPZA2 ICE2 TWF2 PDCL KCNA3 RCC2 PNPLA2 CEP120 TREML2 RAB1B CCNJL RAB21 DCP1B LRRC47 STARD9 FAM177A1 BRD9 IL1RN MEGF9 LIPN TRAF5 KDM4B TTC17 ZBTB1 GAB2 TNFRSF1A MED24 TLE4 CD47 RBX1 NRIP2 CD52 SNX11 SDCBP RUFY2 ZNF83 CFAP97 MSL1 RGS2 ZBTB6 SPOUT1 RBL1 ICE1 PPP4C ZNF593 IKBKE XYLT2 SRP19 SSH1 SCPEP1 XPO4 WWP2 CSTA EIF2B5 PRPS1 TMED1 ZBTB34 RARA MAGED1 SIPA1 ROCK1 CXCR2 RNF149 JMJD8 RARS1 TPP2 LDHB HPCAL4 PFKM TMED9 PLXDC2 CAMTA2 TRIM25 EXOSC10 UBE2Q2 SLCO3A1 UQCC1 PPM1D TPST1 HEATR1 DECR1 PPM1G PDK2 LOXL3 TNFRSF9 DDX20 NDUFB7 SMARCAD1 PYCR2 PRIM1 CRBN CCDC28A IDS IL6R GPR107 UBP1 MAP3K3 DIMT1 HEBP2 GTPBP4 SCYL2 FUNDC2 RHOH USP48 DCUN1D4 FAM53C SGTA SLC19A1 SYPL1 DOCK11 NACA TNFRSF10C ZNF101 TIPARP SSBP4 PIP4K2B ZNF146 PRPF19 PPM1A ATP6V1E1 UBXN8 MLLT3 XPO6 RPS7 GMIP KCNE3 LY9 SIGLEC1 PRR5L SPTLC1 MED13 KDM1B HNRNPA1 CSF2RA NFE2 NUP160 LYN TNS3 RPL17 SSRP1 HSPA1A TMEM59 TRPV1 TXN HADH SPOCK2 RARG GNAQ SF3B3 ST3GAL2 MAP3K5 ETV6 ST6GAL1 FBXO38 POT1 LAX1 PLEKHB2 RAB1A SLC39A1 XPR1 MKNK2 SRSF3 MOB3A ZFP36 IMP4 VAMP3 TP53INP2 PKN2 BSG EGLN2 LZTR1 TOMM70 MC1R ELF1 TIMM13 PPP3CC GIT2

Column: 41598_2017_15221_MOESM6_ESM.xlsx-GlattOut-Unnamed_61
Caption: The constructed network contained 21**5**  Supplementary Table 5
Genes (1225): NDUFA5 NUDCD3 RPL9 TANC2 TSC22D3 CLOCK PRR13 FLCN GSTO1 TOR1AIP1 VMA12 ACKR3 S1PR4 WASHC4 NUCKS1 NSMCE3 SSRP1 ZNF133 ZNF644 NLRC3 MLLT3 ZNF146 SOCS6 SAMD10 THOC5 EXOC2 PHGDH PCBP2 ITSN2 MAN1B1 TRPV1 VNN2 YIPF3 MAPK1 TPP2 CXCR1 SEC11A CCNK CRY1 ZBTB47 ZNF510 LAT RBM10 POLR2E LRP10 HCAR2 ZBTB40 TCP1 TAF9 RP2 PTGDR2 ZDHHC21 TMC6 UBAP1 QPCT TAGLN2 ST8SIA1 METTL6 LPGAT1 NEU1 PPP1R15A NUP153 RAD51C NUP54 N4BP1 ZNF507 TLN1 UBE2H TUT7 PMF1 QSOX1 RNF146 XAB2 HAUS4 TBPL1 MXD1 VPS26A EPRS1 FCGRT IGF2R SOCS4 KIDINS220 SP2 NASP TNFRSF9 RNF121 RTL6 ZER1 MAP2K4 RPS10 TMEM18 IL27RA NDUFS8 RPS27 MBOAT7 SPATA2L HNRNPK RORA ZNF251 TSEN34 VPS37C HINT3 UNC13D BUB3 RPL32 DPH2 SLAIN2 ZNF213 PRPF40B FYN SRPK1 RWDD1 RPL37A ZNF514 SLC25A38 EIF2B5 USP4 CCAR2 PRPF39 SLC1A5 KLHL25 SLC35A4 MKNK2 MARK3 SLCO3A1 MTX2 PPP4C NCALD YME1L1 HLX WDR54 ZNF12 SSBP1 TMEM87B COX11 UBE2B ZNF770 ZC3H18 CMTM6 SLC25A44 SYNCRIP STARD5 POLR2J DNM1L PTMA NOLC1 MTERF2 NIN LAMTOR3 HMGCR MAPK6 PIK3CD GDF11 SETDB1 SLC30A1 RXRA RPS20 MAN1A2 SLC38A1 TMEM62 RRM2 SCOC PRPF40A FPR1 ZRANB2 RPL24 TRAM1 PINK1 TLR1 SLC31A2 ZNF599 CRK IL18RAP ZBTB41 CXCR2 CYBA BTNL8 PCID2 TEFM INTS10 ITPR2 MEGF9 ICE2 RALGPS2 PKN2 CYP4F3 SMARCAD1 RPL5 S100A9 SOD2 PPP1R15B GAB1 PRRC2A LARP4 STAT5B PHF1 PAK1 GPBP1 EDRF1 FBXO21 WIPI1 ZNF484 SRP54 ORAI1 SRSF2 ZNF839 DHFR2 CSNK1D ZNF592 MRPL39 RNF130 RAD51B FKBP3 PPM1A MAP4K5 INPP1 ZNF581 USP9Y BBS12 CDIPT ZDHHC18 THBS3 MLKL VPS13A CAPN2 FGD3 SLC4A7 SEC14L1 EMG1 IL4R THYN1 EIF4B YWHAG CKAP2 TNKS2 SLC19A1 NGDN DICER1 SLC25A25 GNPDA2 LLPH TOP1MT FYCO1 CA4 TTLL12 RICTOR PPOX RASSF3 DNAJA3 TMEM97 YES1 RAB2A TADA2A VPS50 IGF1R ZMYM1 IMP4 CEP170 METTL16 TSEN15 NTHL1 SUMO1 NUCLEOLIN ELP3 TIPE1 ITPK1 RAB7A N4BP2 RASSF2 CSNK1A1 USP3 WDR89 RPL7A FYTTD1 SAMD4B SLC29A1 TMEM116 CCAR1 USP21 TMEM147 DDX3X USP36 EIF4A2 UBE2G2 UBA2 ZNF790 SETD1A PIK3R6 DNAJA4 RPL35 SNX11 SNRPB2 RASGRP1 ERCC1 TRMT5 STK25 ZFP36 ZNF550 MYL12A TMBIM6 RAC1 GABARAPL2 TIGD3 HBP1 ZNF467 F5 WIPI2 IL21R WDR26 CYB5A PNPLA2 ZBTB7A RAB11FIP3 SRSF10 CRLF3 G2E3 CLIC1 P4HA1 ERCC5 DPH7 RPL26 WDR90 BAZ2B WDR36 PEAK3 GOLGB1 ELOA IMPDH1 TMEM185A CARD8 POLK NUFIP1 VRK2 GNAI2 TLE4 ZCRB1 GGT7 PIP4K2B RAB1A FTL SLU7 RNF111 USP28 TOR1A NOTCH1 HTRA2 FAM91A1 CLASP2 TGFA PGLYRP1 SRGN BIN3 PIEZO1 UBE2W CDK5R1 LRIG1 RPL27A TOMM22 PTP4A1 SV2A CD81 CHM SMYD5 MNDA RHOT2 SMCHD1 SLC16A5 OSTM1 CREBZF ZNF707 ZNF518A UQCRB TRPM7 PHF20L1 MYH9 CYRIB CFL2 FAM177A1 RBMX2 DGAT2 EIF1AX TBC1D19 UHRF2 RERE STAM2 LPCAT2 RBM19 FAM120AOS TMEM267 ZSWIM6 SP140 NPM1 MMAB ZAP70 PLCL2 RFX1 IL1RN SH3KBP1 IFNGR2 RBM26 GORAB SLC9A1 TSNAX TUBE1 EPHB4 SLC15A3 NOP58 RALBP1 THAP2 SSR4 SOS2 WAC CALCOCO1 GCDH RRP7A UNC119 MTDH NCF2 FMO4 VDAC2 FAM8A1 SCAMP2 MBOAT1 TPI1 RAF1 TRIM24 ZNF280C WDR27 HNRNPA1 HSBP1 FAM120A EBAG9 TBC1D8 VASP RCOR3 TCEA1 UTP14A RPUSD3 SIRPA MX2 CAPZA1 NCBP2 ZNF318 DCAF16 SPAST POP5 NAA25 PSMC3 PHKA2 LRG1 PRMT9 OSBPL2 SKIC2 NOL10 MANSC1 MRPS5 POLE GTPBP4 LYRM4 H3C4 ZFP62 SLC44A2 RBM47 LBH PIGB REXO1 ESF1 RAB8B FKBP8 IRF2 ECE1 SP3 PKIA PHC2 LYSMD3 SMYD3 TMEM50B PACSIN2 GDI1 IL1B HNRNPA3 WDR1 TM9SF2 PRKAR1A PRKCD LAS1L GLO1 TNFRSF1B FLOT2 ZNF426 RPN1 RASGRP4 TBK1 SLC35D4 HGS CCT4 NDUFS3 RNF20 STK40 NR3C2 GNA13 SIK3 ZNF70 PELI2 ZNF761 SF3B4 XRCC6 RAB37 CEP57 ZNF709 TRIM25 RTN3 RUVBL2 DET1 MRPL1 LCK ULK1 TBC1D10C MARS2 DHRS7 RAB12 LY9 G3BP1 KIAA1191 FBRS MOCS2 RPS4Y1 VPS28 MGAM LTV1 PUDP DDB1 NR2C2AP SCAF8 CREB3L4 RPL10A PRSS33 METTL13 PDHX NBEAL2 PLEKHG1 DROSHA KCNQ5 VPS41 PFKFB3 LYN CEP85 PIGH PRKACB SLAMF6 RPL36A ZNF746 ING3 NFAM1 MARF1 MSN KIF21B TIMM9 DCP1B HNRNPH2 TIGD2 NUP205 IRAG1 PITRM1 KDM5B STXBP2 RAB27A SRSF8 RPL13A PHB1 SPOPL ATXN7L3B NAB1 KDM2B WAS VCPIP1 CDC23 RARA MARVELD1 MIDN NUP210 NAA30 UBXN2B IER3IP1 FNIP1 JAKMIP2 STAT3 LTBP2 HHEX TNFRSF1A ZNF416 CD177 CORO1C TMEM179B HSF2 IRGQ HYCC2 NOP56 FIZ1 IPO5 ST6GAL1 PCTP ZFYVE16 EPN1 YIPF1 PLPBP SLC43A3 RPS4X THAP12 XPO6 MAGED1 PTBP3 PES1 DCAF13 NCOA1 WHR1 ERP44 MSL1 ZNF616 HECA RUNX2 RPL34 OTUD5 NFATC2IP RPS19 C5AR1 SGSM3 WBP2 SUV39H1 IQGAP1 CHSY1 RRP15 MRPS22 RAB5C KDM5D RIT1 RAB5IF TTF1 LYST TRIM58 XPO4 IFITM2 NUAK2 NDC1 SDAD1 SCYL2 USP54 WDR11 SUPT3H PPIA RNASET2 NAE1 PPIE HECW2 RPS15 CSF3R DNAJC11 CYB5B PTK7 MTMR3 THBD ITCH PPP1R9B ZBTB37 FXR1 ZBTB38 SIPA1 KRI1 DRC9 SMC6 RNF38 PGD RRM2B PLIN3 UBE2Q1 MCM3 SDF2 UHMK1 DNTTIP1 MPPE1 NOL8 HIRIP3 MACO1 UCHL5 CDKAL1 RTN4IP1 PLRG1 NDEL1 PLXNB2 PTAFR MCOLN1 ZNF106 GSTCD SEC24D KCMF1 MECR IP6K1 TSG101 POC1B INKA2 DIMT1 RC3H1 TECR CHD1L RPL3 KLF6 ZMYND11 SDHAF2 TMEM181 SLC16A3 GNB5 NPEPPS CUL1 TTC33 MED28 SLC12A4 ZNF780B REPIN1 SEPHS1 PDZD11 LASP1 DOK3 BPNT1 SDF4 SGTA ZNF691 PTPRA ITGB3BP SDCBP GMFG IL6R SUPT4H1 CDA FAM174A PTPRE SPCS2 MAN2B1 YPEL1 OS9 NIFK LTBR CHIC2 NARS2 RGS19 PELI1 RANBP6 GFER COX10 RINT1 TGFBR3 PLXNC1 CSTF2 C16orf54 PDCD11 SYF2 TNFRSF10C PSMG3 GPN1 CDC50A SH3PXD2A DNAJC16 PTPRCAP NUMB ZFP3 FBXO38 SNX25 KLF12 DMPK TRMT11 RALB MYD88 DDX24 ZBTB7B PAK2 ETS1 GGA2 TMTC2 USHBP1 RAB4A DHX34 ZNF585B ZNF516 MCTP1 XRCC1 PLXDC2 DCTPP1 EVL RAB5B EXOSC2 TSPAN13 NR1H2 CANT1 TRA2B GOLM2 NUP98 DENND11 YOD1 GOPC CAPRIN2 LIMD2 RPS6KC1 MYSM1 CCT2 CERT1 USP18 MTAP PYGL ZWILCH NR1D2 CKAP5 DNAJC19 PNRC2 MTF1 FOXO3 GLT1D1 VMP1 GOT1 ZNF22 SOD1 RAD23B DCK TRAPPC8 TPR MCCC1 PXN PPBP SUCLG1 MYC TMEM127 PRSS23 RAB43 TNRC18 KTN1 VSIR KRABD3 MRPS12 DHX30 H3-3B TNIK MAPKAPK5 CCNDBP1 SLC7A6 COXFA4 NFIC RAN CCDC14 STAG2 ZNF652 PRDX3 PTPN12 PIP4P2 UBA1 UBE3B S1PR5 NSD1 NSMCE4A NFIL3 SPEF2 HSPA6 ZNF117 SF3B1 RAB10 ZNF292 BSG PTCH1 KAT6B DGCR6L ZFP82 ZBTB4 PEX19 PPM1F ERGIC1 RARG SPI1 NT5C2 SELENOI GGCT RGS2 MORC2 DCTN5 PREX1 MTBP ARMCX5 NOL11 SQOR SPAG9 KDM5C PABIR3 ST3GAL2 NRBF2 INMT LRRC40 FZD3 RPL30 MEF2D TSPAN14 TPGS1 TFE3 SLC9A6 FLYWCH1 PITPNM2 RBBP5 TRAF5 TBL3 RPS6KA1 DMAP1 CWC25 ULK3 MARK2 SAT1 LIMK2 TOPORS F11R STIL LSG1 KDM4B EIF2B1 ATR FRMD8 IL17RA STX7 RPL18A PILRA BRAP S1PR1 SACS ZDHHC7 VRK1 METTL25B ELP4 COQ9 MAP4K4 MIER1 UBE2Q2 IQSEC1 NUP214 R3HCC1 MS4A6A ZNFX1 POMGNT1 SFXN2 RAB3D R3HDM4 HDLBP UBE2J1 IFT20 STX3 PI3 ZNF548 EPHB1 RLIM RHOH NDUFS7 WDR6 NIT1 TAB2 UTP20 DCAF1 MYO9A TMTC4 INTS4 RPL17 YPEL5 ZNF267 NIT2 RPGR MAF ZBTB34 SMPDL3A SLC38A9 DNPEP KCNQ1 TSPO UFM1 NAXD UFD1 GLUL TRIM16 UBE2R2 SCAF11 BLTP3A ZNF283 MINDY1 GAB2 PTEN CEACAM3 MIER3 SLC2A4RG MICAL2 KMT5A SSB SKP2 FMNL1 SOCS2 DCAF17 TPD52L2 UBN1 CD82 MED13 MORC3 POLR2K WWP2 CEPT1 SFXN5 MAPRE2 ZMPSTE24 CCNJL SETD1B LRTOMT ZNHIT6 TRAP1 QKI TMEM150B SIGIRR SFMBT1 TLR8 RSBN1L DAZAP2 RNF24 CHPF2 TALDO1 TLR6 NDUFB8 SMCR8 RNF149 ZNF28 SLC12A6 PAIP2B RCOR1 PFKFB4 EHBP1L1 TOPBP1 ZNF737 MRPL35 DDX47 IRF5 RAD23A DNM2 HSDL2 CFAP298 E2F3 PPP6R2 PIGQ DCP2 ZNF706 MAP1S BRWD3 TARBP1 JPT1 CELF2 ZGRF1 MYO5A ZNF594 TLR10 RBM41 RAD21 SLC25A36 PYCARD PRMT6 DHX35 RALGAPA2 MDH1 RGL2 CTBS OXCT1 RHOG SERINC1 PPM1B TDP2 TMCO1 ITPKC MIOS FCGR2A PLAGL1 YPEL3 TIMCC SH3BP5L ZNF253 STAT6 STAC3 MAPK9 INPP5D SPG11 RPL21 ITPRIP LARS2 ZNF564 TMEM63B UFL1 CAB39 TLE3 PBX4 NRAS TBC1D2B GDAP2 TRNT1 PPP3R1 SGSM1 MAFG RPS16 PPT1 SEMA4A IFRD1 CHUK OXNAD1 PPP4R1 MRPL2 GPR107 CDK19 RNPEPL1 STIM1 GSK3A CEP89 WDR43 WBP4 GIPC1 IMMP1L QTMAN TRIM27 WDR75 PHF12 LAMP2 ZNF792 PTCD3 OLA1 USP32 DNAJC24 EPHA4 TMEM71 CEACAM4 TSHZ1 RHOT1 HEATR1 WDTC1 RPL6 GRSF1 FCHO2 MRPS27 PRDM15 TMEM120A NPEPL1 TIPARP CTU2 UBE2E1 OSBPL11 MIA2 KDM3B RBAK HNRNPR PATJ CARNMT1 MYO1F NLRP12 TGDS SLC16A13 PSEN1 HNRNPA1L2 LETM1 MKRN1 FDXACB1 TM6SF1 RPL19 ZNF84 MTERF4 CEBPB WDFY3 MBD6 ZNF512 PTPN6 RNF11 ICA1L THG1L DEDD2 RYBP PLEKHM1 ZNF486 FBXO11 EXTL3 SRSF1 CYP2U1 ZNF451 IPO9 TFAM SCRN1 LATS2 UTY TMED5 MRS2 UBIAD1 KDM6B UXS1 EPS15L1 ROCK1 RAB1B NFE2 ENPP4 PGK1 HCLS1 CWC27 SHOC2 MCCC2 UTP3 PPP1R12A MOB3A CYRIA TRPM2 CFLAR STRBP UBXN7 MNMIP1 ZHX2 PRUNE1 CD46 PXK RB1CC1 EXD3 GGA3 ZNF696 EHBP1 ZNF614 REPS2 PDK2 RIC8A JAK3 CAND1

Column: 41598_2017_15221_MOESM6_ESM.xlsx-GlattOut-Unnamed_63
Caption: The constructed network contained 21**5**  Supplementary Table 5
Genes (1186): GPS1 WAS TFEC ZNF737 SGSH SCNM1 XRCC6 MTBP TPP2 DCTN4 TOMM20 CALM3 USP45 SHKBP1 ENTPD5 SLAMF7 EI24 CSNK1D LPIN2 CFLAR TMEM43 PRKAR1A MAML1 NRBF2 POLR3D MEGF9 F11R PIGQ TRMT6 KDM5B SSH3 TRIM13 DHX34 GCA OSBPL11 VCPKMT HNRNPAB LMBRD1 PPM1A USP37 GABARAPL2 DLG1 CLIC1 TBC1D10B PRKACA RAB5IF FCGRT TINF2 TRIP4 KIF27 UBL4A ZNF649 SHOC2 RPL7L1 MORC2 MALT1 ZFAND3 CUX1 SKA2 HMGN3 ITSN2 UPF1 TSPO LGALSL EPB41L4A FAM20B THAP12 SKIC2 HADHA PACSIN2 WAC NRM BCL10 CHD6 CXCR2 IPO13 CMTM6 TMEM156 TP53I11 SERPINH1 TBCA IAH1 TTYH3 PRPF19 ZNF22 TSLIG3B BRCA1 TBCB PMS2 ULK1 NUP98 VAV1 PPP1R8 GMPR2 KLF12 RAD9A MAP2K4 COIL HABP4 TOP1 CASC3 PTBP3 RPS6KA1 SMNDC1 SLC25A26 STARD9 DCK RAD50 SERPINB1 RGP1 PLA2G6 TIGD3 SFXN1 ZNF251 TM9SF2 TPST2 TFE3 PAQR6 NCOA2 ZNF782 LRATD2 SUOX SLC25A38 RPL9 IFITM2 GSTCD NME3 IL13RA1 RPS21 ZC3H3 NDUFA6 RNASEH2C EDEM3 EIF1AX PPIL2 TFEB CDC23 KLHL2 PHIP LRRK1 NR1H2 PLEKHB1 ZNF710 PYCARD DAZAP2 COX10 DRG1 VSIR PRKCD YPEL5 KIF13A UQCRFS1 BUD31 NBR1 CCDC14 OGA PPP1CA IRAG1 WDR43 VWA5B1 FXR2 TRIP12 LANCL2 RPL15 LYN MYEF2 CMTM1 TULP3 LNPK CARMIL2 RNF13 MPRIP TOR1A IFRD1 RPS11 TMEM237 RTTN ZNF516 SPEF2 SLCO3A1 SLC15A3 DAPK3 LGALS12 SDAD1 RIN3 MRPS27 HK3 MYL12A RPL7A GABARAPL1 ZNF285 DCAF1 FAM133B PTTG1IP NUMB KCNE3 STXBP5 FTSJ3 NCOA6 NHLRC3 DBNL PAIP2B RASSF2 RPS6 PTBP1 TMEM138 ZNF517 INTS9 ZCCHC9 C5AR1 ROPN1L TGFBRAP1 SRSF7 KBTBD12 RNPEPL1 RPL32 SRPK1 SNRPA1 SP1 ZNF691 EVL TLR1 TMUB2 INMT OS9 H3-3B ZNF117 SETX IP6K1 RAB4B ISY1 TAOK1 PHF21A RLF ERF MAPKBP1 OGG1 QKI MCOLN1 SOCS4 IBTK RAB21 SUPT4H1 INTS6 RNF26 LAPTM4A WDR26 NOP58 PILRA MAK ITGAM CDKAL1 SAMD4B HHLA1 SPOPL ITK SACS SP140 KNOP1 KCNJ2 EDRF1 RALGDS CHI3L2 SMPD3 HEATR1 NUP205 POLR1A TMEM161B PRR3 TBC1D31 SLC8A1 DNAH17 VRK2 TM9SF1 RPL36 NADK2 ITPRID2 USP19 METTL18 FCHO2 TMC8 TRPC4AP PLEKHA7 FAS LILRB4 PELO PPM1M PLPPR2 GRAP NEK7 STX10 NSRP1 RFTN1 TTF1 UHRF2 CREBZF ZNF248 LBR ITGA5 ZNF512B TIMP2 STX7 CHUK GLRX SSH2 HOXB4 PLOD1 POLD2 RBMX NOL11 KMT2E MNAT1 RHOG SLC25A19 ZDHHC5 EXOC1 S1PR4 RPL39 SMYD3 CEACAM4 PTGDR2 CLASRP STARD7 KLHL18 RRP8 MGST1 SCMH1 FRA10AC1 NONO KBTBD2 WDR1 GMIP UNC13D MCM3 TIMM21 WDR89 SLC45A4 CCDC121 USP4 TRIM58 RNGTT NOTCH1 PCMT1 TNIK RGS2 IFFO2 RB1CC1 CNOT3 HIRIP3 QRICH1 CCDC39 NFAM1 YTHDF3 SLC9A6 MTF1 YIPF3 MRFAP1L1 TMF1 DOK3 ICE1 PLXNA3 FGD3 FRAT2 NFIL3 SLC2A1 PDLIM7 RPL30 SENP1 CDC123 REPS2 HAUS4 WARS2 KDM5C TRAFD1 TFB2M NOC3L LIN7A MCMBP ZNF219 PRKAR2B RP2 KLF6 KIDINS220 ZNF83 SNAP23 VPS37A MAPKAPK5 PREX1 CLEC2D TTC27 SRSF10 PSAP TAOK2 ST3GAL2 RPS13 TXNDC12 UPF2 EID3 SPICE1 NHERF1 TRIM23 TSC22D4 SLC2A13 ITGB2 HSBP1 TNFRSF1A PYGL TUBA8 SVIP RPS19 SAAL1 RPL21 TSPAN13 SLC71A1 SLC6A6 DENND3 DOCK8 PELI1 DNAJC19 NEMP2 NKRF RHOA NR1D2 USP53 DDX18 C10orf88 PIK3CD NCF2 RRAGD RAB3GAP1 EPS15L1 INTS4 JAK1 MFN1 PHB1 HNRNPK MLKL CYRIB RAB7A ZBTB24 SCAF11 SERTAD1 CD93 RGS1 LYSMD1 PPP1R16A CSF2RA ZAP70 CSTA STAG2 STX3 KCND1 DMAP1 RANGAP1 PRLR CAP1 PGD CHIC1 TCIRG1 SLC25A36 NDUFB8 PRDX2 JARID2 ZFP62 CASD1 SLC30A6 SETBP1 STXBP2 RNF149 RAD1 ZNF385A NOD2 PHF12 BUB3 TOMM70 TMED2 TRAPPC4 GGA2 ATOSB METTL16 TAOK3 SMU1 SLU7 SYNRG TOPORS RBM23 MRPS33 ETAA1 YPEL3 NDUFA9 SPI1 SULT1A4 CSAD ZNF140 RSRC2 TBL1X F5 DRC9 KLC1 FAM53C PINX1 SH3BGRL3 TRIM37 FCGR2A LAT ELMO1 RAB22A SLC7A6 SLC12A9 IKZF4 ZMPSTE24 PLPP5 MSN RETREG2 ZSCAN18 KIFBP EXOC2 GOSR2 SMAD2 LONP1 MANSC1 FKBP1A FOSL2 PRPF39 MKLN1 CD58 ATXN7L3B GAB1 SMAP2 ZNHIT3 SEMA4D IRF2 PDP2 NEDD1 CYB5R4 RPL36A IL27RA SLC38A1 NAP1L4 RALB TXN2 PACS1 MACROH2A1 RXRB R3HDM4 RDH11 PTCD3 LSG1 ZNF37A NXT2 TRAF1 HFE MRPL4 DMTF1 WNT10B ZBTB5 RPL27A SLAIN1 CWC25 TMEM126A ZNF76 LETMD1 PAAF1 FBXO33 NUDT1 XPO4 MMAB GIMAP6 MTX3 DCP1B UFL1 CYB5B DNAJC3 TMBIM6 IST1 UTP15 SORL1 SPSB3 ETF1 PSMD13 SLC25A44 ZSCAN30 LYRM1 PTPN4 NKG7 MPEG1 CDIPT CAMK2G NUAK2 DENND11 PDK3 ZNF148 DGLUCY ROCK1 IPO5 CTDNEP1 CAPZA2 RFFL TMEM69 WWP2 TMEM18 SMCHD1 YWHAH RDX GLO1 CYP20A1 UBE2B MTR ME2 LLGL2 POLR2E PSMD6 RPL6 RBM14 SOD2 TLN1 SEC14L1 CXCR1 LPGAT1 RAB5B RNF24 SRSF8 RCC1L DDIT3 DNM1L MRPS21 RAB35 CDC34 NBEAL2 MAP2K7 NDUFV1 RBM42 PPP1R12A MRS2 MTMR3 RUFY1 MXD1 MRTO4 NDEL1 CHPF2 RHOT1 CTBS TMC6 FUNDC2 FOLR3 SOCS6 FMNL1 MSL1 DCAF17 PRKCI PAN3 HEATR6 SLAMF6 SOCS2 ELP1 CSTF3 TRAF5 EIF2B1 STRN4 SLC25A45 PSMA1 TBC1D23 RPAP3 USP36 ZFYVE27 ATXN10 XPO1 KAT6B SOS2 NCF1 CEP63 ZBTB25 TALDO1 POLR1B RBM33 POLR3E PHLDB2 XPO6 TMEM192 POLR1F RNF145 NAT9 TMEM59 RAD21 ITGAX PAF1 VPS4B PI4K2B WDPCP SLC12A6 NAA50 MRPS2 SH3BP2 LRG1 BRI3 ZBTB1 P4HTM PRKCH POLR2J FAR1 ZNF800 DNPEP IKBIP MFGE8 MED13 RNF6 NUBP1 MAP1LC3B2 VASP ZNF823 MAGEH1 NCAPD3 MED16 S100A9 TMEM127 ZNF461 CCT4 HLCS MPI XKR8 WHAMM RAC1 JPT1 KDM6B AVL9 SNX10 ZNF860 DYRK2 SLC9A1 GREB1 GRB2 RAP1GAP2 ZNF594 LRP10 WIPI2 SURF6 PEX26 SLC19A1 PPP1R3B SPN RASSF3 DEF8 SKAP1 PIK3R5 TKT EPN1 RPL23A UBXN1 MYO1F MYD88 KCNJ15 COQ10B PBX2 PFDN4 ZFYVE16 FCSK PHF2 SDR39U1 MARK2 U2SURP NFE2L2 SUSD6 TST SPAG9 ZNF276 ZNF514 PIGK WBP4 MRPL15 PPP3CC PLCG1 RCOR1 HSPA9 WBP2 USP25 UBE2W MKNK2 SRPK2 NECAP1 DOLPP1 VAMP3 WDHD1 OSTF1 GPBP1L1 RARA USP5 ZNF217 KIF5B ITGA6 FBXL20 ZNF644 PPP2R3C FEZ2 ZNF121 GK RAB5C STIMATE DROSHA TSG101 THAP4 DNAJC18 TMCC3 SLAIN2 PRKACB RRM2B ZNF746 UFM1 RPL23 DSTN UBXN2B DOCK10 KIAA1143 ARRB2 WDFY3 CCNJL ZNF286A MRPL32 NF2 ZNF624 TLE4 CNN2 MAGOHB PLXNC1 NCF4 FKTN SYNJ1 NOP14 MTRES1 RAP1A SF3A3 MARK3 NUDCD3 VPREB3 ENTPD1 NUTF2 REXO4 PIP4P2 RPL34 RNF111 HCK LPIN1 TBC1D4 KLHL21 PKN2 SHCBP1 YTHDC2 MOB3A USP32 NOP53 ERMP1 RPL3 RCN2 UGGT2 SRSF11 ZBTB41 SPAG16 ZNF827 LARP4 PGLYRP1 TPD52L2 WDR36 CDKL5 DBF4 SEC62 EHD1 MFAP1 LCK MRPL9 SNRPG CUL4A MCCC2 LAMP2 SLC2A6 ZBTB4 MTREX PDE9A ZWILCH HDLBP TNFRSF10C METTL9 NEMP1 ZNF292 COP1 PDCD11 TNRC6C TCEA1 OCIAD2 TRIOBP RGS19 SELENOK PPIH DNAJA4 USP14 CDH26 PINK1 MMACHC RAB8A CREBBP CBFA2T2 MMAA HYCC2 SLC25A32 ST6GAL1 RAB3D PAN2 PIGW RPS2 THAP6 IL6R DPH3 SYNCRIP STK40 VPS26A MBOAT7 TRAPPC3 FASTKD2 LMBR1L RAB8B RPL37A CFL2 PRRC2A DUSP8 IMPDH1 UBE2K XRCC1 LY86 RABGGTA ZNF236 SUCLG1 STAT5B USP9X RC3H1 ELF1 SMAD7 PTPRJ MRPS9 SGTA LYST ENOPH1 OPTN QSOX1 ORC6 RPL11 GDE1 ICOS PSENEN EIF5B TMED3 PDCD1 EXOSC2 IVD ZKSCAN1 GDI1 SIDT1 SMCR8 SRCAP UBE4B DEDD STAT3 NUCKS1 FBXO21 TREML2 THUMPD2 MIDN SLC20A2 MTMR10 MAP2K3 KLHL12 TRMT11 DOCK5 PSEN1 RPL7 CIRSR PPOX GLIPR2 PHF20L1 CSTPP1 ZNF852 ZBTB7B ZNF709 STOML1 TUBA4A SYTL3 MAP3K2 USP9Y CLIP1 FLOT2 SIAH1 VPS13A ZFTRAF1 KDM6A THOC2 MTMR4 ZNF550 ZNF263 RPS27A UTP20 YEATS4 PDZD11 SLC10A7 LYRM2 CHD1L WDR75 PHC2 RUFY2 RPL31 PKD1 PTAFR HNRNPA1 ZER1 OSBPL2 ILK POLR3A RAB11FIP1 MGA G6PD PRPS1 TMEM81 ZDHHC2 PSMD10 MAP3K5 RFC3 TADA3 RBM47 PELI2 OPA1 GNAQ RTN3 ZNF146 RNF130 TRIM16 SAP30BP CSTF2 DDX27 PRKRA NUCB2 CDA FOXO3 TSPYL2 WRNIP1 EPHB4 RASGRP4 CHIC2 TLR8 MAPKAPK2 RPS20 RALY RXRA PTPN12 VDR FPGS RAB27A PLCG2 RGL2 SP3 SMARCAD1 FLII SAMD8 ERGIC1 GLOD4 EXOSC10 SRRM2 ZNF592 LIG1 RTN4IP1 RFX5 GGT7 LRWD1 MDC1 GPSM2 HACD4 MED18 SH3BP5L PFKFB4 TAF4 RAB1A TMEM214 MRPL3 PTPRE YDJC MED10 GLIPR1 LTBR CSF2RB MAP3K3 SCLT1 DGCR2 MRPL45 KRI1 SSU72 PUM3 DIP2B GOLGA4 ZNF318 DCP2 FRY GTPBP4 ZNF267 RSPH3 RPL4 MRPS30 CTLA4 LACTB GPR108 KMT2C PXN SREK1 SCFD1 PSMB2 RBBP5 PRDM8 CTU2 RRP1B GNAI2 TOP2A BMS1 ILF3 ZNF804A LILRA2 CANT1 CCT2 SDCBP PLEKHG2 ESYT1 NCBP2 SNRPB MICAL3 GRAMD2B PTEN TTLL1 PARP11 ZDHHC7 SAMD3 TIPE2 NEMF UBN1 PRMT3 RAF1 TRMT1 PPP1R13B NOSIP NDUFAF1 FTL SUMO1 UBR2 SCAPER TMEM71 RGS10 CDC16 ZNF862 NPEPPS TNS3 CA5B UBE2O TMEM135 JMJD4 TMEM88 EIF2B5 PPP4R1 PRMT7 UBE2E1 RNF10 TMEM184B THOC1 TASOR UBA1 KIAA0232 ZNF682 SLC16A3 EIF4A2 MCM8 NOC4L FASTKD4 TRAPPC8 RPL19 ITPRIP CXorf38 WDR33 NUP214 PPP4C HSP90AB1 TAF1A H1-2 UBA3 GNB2 TARS3
